Paper: PMC11406943
Source: Rummagene, which extracts columns of genes from supplementary tables. Genes are given as human symbols even where the study used another organism, and not in the table's order.

Column: 40478_2024_1846_MOESM7_ESM.pdf-0-MET_p_X963_splice
Genes (11): BCL2L1, CARD11, CDK4, CDKN2A, CDKN2B, GPS2, MDM2, MET, MTAP, PPM1D, TERT

Column: 40478_2024_1846_MOESM11_ESM.xlsx-Sheet1-DRIVER
Genes (8): ALK, BRAF, EGFR, ERBB2, KRAS, MET, RET, ROS1
